Paper: PMC2442102
Source: Rummagene, which extracts columns of genes from supplementary tables. Genes are given as human symbols even where the study used another organism, and not in the table's order.

Column: 1471-2105-9-272.nxml--CMGC_Group
Caption: manually extracted from major protein sequence databases and the literature. The dataset comprises of 1,**6**  Four main kinase groupsCDK_groupCDK1CDK11CDK2CDK4CDK5CDK6CDK7CDK9CLK1DYRK1ADYRK1BDYRK2DYRK3GSK-3_groupGSK-3alphaGSK-3betaMAPK_groupMAPK1MAPK10MAPK11MAPK12MAPK13MAPK14MAPK3MAPK4MAPK6MAPK7MAPK8MAPK9PRP4
Genes (24): CDK1 CDK2 CDK4 CDK5 CDK6 CDK7 CDK9 CLK1 DYRK1A DYRK1B DYRK2 DYRK3 MAPK1 MAPK10 MAPK11 MAPK12 MAPK13 MAPK14 MAPK3 MAPK4 MAPK6 MAPK7 MAPK8 MAPK9
